Paper: PMC5075285 (part 3 of 3)
Gene lists read by software from the paper's tables and supplementary files (Rummagene). Names were converted to human gene symbols, whatever the organism studied; row order is not kept.

Column: mmc2.xlsx-S2F-Table_S2F_List_of_genes_displaying_allele-specific_response_ASR
Genes (261): ABCA1 ABHD12 ACSL1 ACTR2 ACTR3 ADA ADAM8 ADAMDEC1 ADAR ADGRE2 ADGRE5 ADIPOR1 AGAP6 AK4 ANXA1 ANXA5 APOBEC3A ARFGAP3 ARHGAP25 ARL4C ARL5B ARPC5 ASAH1 ATF3 ATXN7L3 ATXN7L3B B2M BCL2A1 CALM1 CAPN2 CASP3 CCL2 CCR5 CD226 CD44 CD82 CD83 CDC42SE1 CFLAR CHMP1B CHST15 CMKLR1 CMPK2 CNOT1 COTL1 CPSF7 CREG1 CSF1R CSGALNACT2 CTSB CTSS CUL4A CXCL16 CYP1B1 CYP51A1 CYTIP DAZAP2 DCP2 DDX60L DHX9 DNAJA1 DNTTIP2 DPYSL3 DUSP2 E2F4 E2F6 EDEM1 EDEM3 EEF1A1 EFR3A EGR2 EIF4B EIF4H EPS15 EREG ETS2 FFAR2 FKBP1A FKBP4 FNBP1 FURIN FXYD5 FYB1 GAS7 GCC2 GCLC GLRX GPR68 GTF2IRD2B HAVCR2 HCAR2 HCLS1 HECA HEXB HK2 HNRNPU IFI30 IFIT1 IGF2R IRF7 IRGQ ITGAX IVNS1ABP KCTD12 KCTD20 KDM2B KDM6B KLF10 KLHL6 KYNU LASP1 LEPROT LHFPL2 LILRB1 LILRB2 LILRB4 LITAF LMNA LPL LRRC25 LYZ MAFB MAP1LC3B MAX MBD2 MGAT1 MMP14 MON2 MPEG1 MPZL1 MS4A14 MS4A7 MTSS1 MX1 MX2 NACA NAMPT NAP1L1 NCF2 NFAT5 NFKBIA NFKBID NINJ1 NOMO1 NOTCH2 NPC1 NPL NSF NSUN2 NUDT21 NUP153 OLR1 OSBPL8 PARP14 PCID2 PDCD4 PDE4DIP PFKFB3 PHACTR2 PIK3AP1 PIKFYVE PIP5K1A PLAUR PLEK PLEKHO2 PLPP3 POLR2B PPP1R15A PPP2CA PPP3R1 PRMT2 PRRC2C PSMF1 PTBP3 PTPRE RAB31 RAB6A RAB7A RAPGEF2 RBBP8 RBM7 RELA RHOQ RIN2 RNASEK RNF13 RNF144B RPS27A RSAD2 S100A8 SAMD9L SAMSN1 SAR1A SARAF SEMA4A SEMA6B SERBP1 SERPINA1 SERPINB2 SGTB SH3BP2 SIDT2 SIRPA SLAMF7 SLC11A2 SLC25A37 SLC31A2 SLC37A1 SLC39A8 SLC43A2 SLC6A6 SLC7A11 SLC7A7 SMAD7 SMG1 SNX19 SON SORL1 SPATA13 SPCS2 SPTLC1 SPTLC2 SQLE SRC ST3GAL1 STT3A TAB2 TDP2 TGFBR2 THBS1 THEMIS2 TINF2 TJP2 TLE5 TMEM123 TMEM185B TMEM50A TNFAIP2 TNIP1 TNPO2 TOR1AIP1 TRPC4AP TSPAN14 UBAP1 UBC UBE2H UBN1 UGDH VMO1 VOPP1 WDFY1 WTAP YWHAG YWHAZ ZC3H11A ZC3HAV1 ZFAND5 ZMIZ1 ZNG1A ZNG1B ZZEF1

Column: mmc2.xlsx-S2F-Unnamed_1
Genes (266): ABCA1 ABHD12 ACSL1 ACTR2 ACTR3 ADA ADAM8 ADAMDEC1 ADAR ADGRE2 ADIPOR1 AGAP6 AK4 ANXA1 ANXA5 APOBEC3A ARFGAP3 ARHGAP25 ARL4C ARL5B ARPC5 ASAH1 ATF3 ATXN7L3 ATXN7L3B B2M BCL2A1 CALM1 CAPN2 CASP3 CCL2 CCR5 CD226 CD44 CD82 CD83 CDC42SE1 CFLAR CHMP1B CHST15 CMKLR1 CMPK2 CNOT1 COTL1 CPSF7 CREG1 CSF1R CSGALNACT2 CTSB CTSS CUL4A CXCL16 CYP1B1 CYP51A1 CYTIP DAZAP2 DCP2 DDX60L DHX9 DNAJA1 DNTTIP2 DPYSL3 DUSP2 E2F4 E2F6 EDEM1 EDEM3 EEF1A1 EFR3A EGR2 EIF4B EIF4H EPS15 EREG ETS2 FFAR2 FKBP1A FKBP4 FNBP1 FURIN FXYD5 FYB1 GAS7 GCC2 GCLC GLRX GPR68 GTF2IRD2B HAVCR2 HCAR2 HCLS1 HECA HEXB HK2 HNRNPU IFI30 IFIT1 IGF2R IKBKE IRF7 IRGQ ITGAX IVNS1ABP KCTD12 KCTD20 KDM2B KDM6B KLF10 KLHL6 KYNU LASP1 LEPROT LHFPL2 LILRB1 LILRB2 LILRB4 LITAF LMNA LPL LRRC25 LYZ MAFB MAP1LC3B MAX MBD2 MGAT1 MMP14 MON2 MPEG1 MPZL1 MS4A14 MS4A7 MTSS1 MX1 MX2 NACA NAMPT NAP1L1 NBPF14 NBPF9 NCF2 NCOA4 NFAT5 NFKBIA NFKBID NINJ1 NOMO1 NOTCH2 NPC1 NPL NSF NSUN2 NUDT21 NUP153 OLR1 OSBPL8 PARP14 PCID2 PDCD4 PDE4DIP PFKFB3 PHACTR2 PIK3AP1 PIKFYVE PIP5K1A PLAUR PLEK PLEKHO2 PLPP3 POLR2B POM121C PPP1R15A PPP2CA PPP3R1 PRMT2 PRRC2C PSMF1 PTBP3 PTPRE RAB31 RAB6A RAB7A RAPGEF2 RBBP8 RBM7 RELA RHOQ RIN2 RNASEK RNF13 RNF144B RPS27A RSAD2 S100A8 SAMD9L SAMSN1 SAR1A SARAF SEMA4A SEMA6B SERBP1 SERPINA1 SERPINB2 SGTB SH3BP2 SIDT2 SIRPA SLAMF7 SLC11A2 SLC25A37 SLC31A2 SLC37A1 SLC39A8 SLC43A2 SLC6A6 SLC7A11 SLC7A7 SMAD7 SMG1 SNX19 SOD2 SON SORL1 SPATA13 SPCS2 SPTLC1 SPTLC2 SQLE SRC ST3GAL1 STT3A TAB2 TDP2 TGFBR2 THBS1 THEMIS2 TINF2 TJP2 TLE5 TMEM123 TMEM185B TMEM50A TNFAIP2 TNIP1 TNPO2 TOR1AIP1 TRPC4AP TSPAN14 UBAP1 UBC UBE2H UBN1 UGDH VMO1 VOPP1 WDFY1 WTAP YWHAG YWHAZ ZC3H11A ZC3HAV1 ZFAND5 ZMIZ1 ZNG1A ZNG1B ZZEF1

Column: mmc4.xlsx-S4B-Unnamed_6; mmc4.xlsx-S4B-Unnamed_7
Caption: XP-CLR p < 10−4 and Europeans (FST p < 10−4, CSS p = 0.002) (**Table S4**)  Table S4. Signatures of Positive Selection among Regulatory Variants, Related to Figure 5Significance of eQTL and reQTL enrichments in signals of positive selection, with respect to genome-wide expectations (A). Signals of positive selection based on empirical FST outliers (B). Signals of positive selection based on empirical iHS outliers (C)
Genes (61): A4GALT ACOD1 AFG2B ARHGEF17 ARMC10 ASNSD1 ATP5MC3 ATP6V0D1 BRK1 C4orf46 CCT5 CD300C CHURC1 COQ4 CRELD2 DCXR EXOSC6 GRTP1 HM13 HS3ST3A1 IFT122 ITGAE KDSR KLHL17 LAMA5 LAMP1 LEPROTL1 MARCO MBIP MEI1 MPHOSPH9 MRPL53 NQO2 OAT P4HA1 PCMTD1 PCNX4 PDIA3 PRR4 SCARB1 SLC25A19 SLC35A5 SMDT1 SNAPC1 ST3GAL1 TIMMDC1 TLR1 TMEM14C TNFRSF25 TSLIG1 ULK4 UNC13D UPF3A VNN1 WDSUB1 YTHDC2 YWHAQ ZBTB43 ZC3H12D ZCCHC14 ZNF846

Column: mmc4.xlsx-S4C-Unnamed_6
Genes (66): ABHD6 AMDHD2 AP3B1 AS3MT ASNSD1 ATP5MC3 ATP6V0C BAIAP2L1 C4orf33 C6orf120 CBLB CCR1 CDYL2 CEMP1 CEP128 DDT DEXI DHPS ECHDC3 EEF1AKMT3 FADS2 FLCN GCLC GOLM1 GPATCH2L GSTM1 IFT122 IRF4 ITGAE LEPROTL1 LMAN1 MAN2C1 MRPL48 NCAPD2 NUCB1 P4HA1 PCMTD1 PDGFC PEX6 PLCB1 PPP1R3B RDH13 SDS SERINC2 SETD9 SLC25A37 SLC2A9 ST3GAL2 SUSD1 SYT1 TBC1D2 TIRAP TLR1 TNFSF12 TRPM2 TTC21B TTC9C TTLL12 TULP2 TXNL4B UNC13D VASH1 WDR18 WRAP73 ZFAND2A ZNF677

Column: mmc4.xlsx-S4C-Unnamed_7
Genes (70): ABHD6 AMDHD2 AP3B1 AS3MT ASNSD1 ATP5MC3 ATP6V0C BAIAP2L1 C4orf33 C6orf120 CBLB CCR1 CDYL2 CEMP1 CEP128 DDT DEXI DHPS ECHDC3 EEF1AKMT3 FADS2 FLCN GCLC GOLM1 GPATCH2L GPHRB GSTM1 GSTT1 IFT122 IRF4 ITGAE LEPROTL1 LMAN1 MAN2C1 MRPL48 NCAPD2 NUCB1 P4HA1 PCMTD1 PDGFC PDPK1 PEX6 PLCB1 PPP1R3B RDH13 SDS SERINC2 SETD9 SLC25A37 SLC2A9 ST3GAL2 SUSD1 SYT1 TBC1D2 TIRAP TLR1 TNFSF12 TRPM2 TTC21B TTC9C TTLL12 TULP2 TXNL4B TYW1B UNC13D VASH1 WDR18 WRAP73 ZFAND2A ZNF677

Column: mmc5.xlsx-S5-Unnamed_1
Caption: lineage sorting (Figure S7A). Among the 19 eQTLs presenting strong evidence of Neandertal origin (**Table S5**)  Table S5. List of Archaic eQTLs and reQTLs in Europeans, Related to Figure 6
Genes (14): CEP170B CERS6 FANCA FIRRM GALC KNSTRN METTL18 PNMA1 RAB3IP RAPGEF3 RGS3 RIPOR3 SLC48A1 ZNF143

Column: mmc1.xlsx-S1C-Table_S1C_Enrichment_in_Jaspar_transcription_factor_binding_motifs_among_genes_within_each_module
Caption: condition (|log2(fold change [FC])| > 1) at a false discovery rate (FDR) < 0.05 (**Table S1**)  Table S1. Genes Presenting Differential Expression across Immune Stimulations and Populations, Related to Figure 1Mean gene expression (FPKM) across populations, conditions and their associated co-expression modules (A). GO enrichments of modules of correlated genes (B). Enrichment in Jaspar transcription factor binding motifs among genes within each module (C). List of population differentially expressed genes (popDEG) in all cellular conditions (D). List of population differential response genes (popDRG) in stimulated conditions (E). GO enrichments of population differential response genes (popDRG) (F)
Genes (65): ARID3A BRCA1 CEBPA CREB1 CTCF E2F1 EBF1 ELF5 ELK1 ELK4 ESR1 ESR2 ETS1 FEV FOXA1 FOXC1 FOXD1 FOXF2 FOXI1 FOXL1 FOXO3 GABPA GATA2 GATA3 HINFP HLF HNF1A HNF1B HOXA5 IRF1 IRF2 JUN MAX MEF2A NFATC2 NFE2L2 NFIC NFIL3 NFKB1 NFYA NKX3-1 NR2F1 NR3C1 NR4A2 PBX1 PPARG REL RELA RREB1 RUNX1 SOX10 SOX9 SP1 SPI1 SPIB SRF SRY STAT1 TBP TEAD1 TFAP2A USF1 YY1 ZEB1 ZNF354C

Column: mmc3.xlsx-S3A-Unnamed_8
Caption: 165 genes at an FDR of 5% (p < 2.7 × 10−12; Figure 4A; **Table S3**)  Table S3. Trans Regulation of Gene Expression, Related to Figure 4List of trans-eQTL at FDR of 5% (A). GO enrichments of IFNB1 trans-associated genes (B). GO enrichment of genes associated with the derived allele of the TLR1 trans-eQTL SNP rs5743618 (C)
Genes (6): FOXD4 IFNB1 MEI1 PDE4DIP RPS26 TBC1D3F

Column: mmc3.xlsx-S3A-Unnamed_9
Genes (31): ACO2 ATP2B4 CTPS1 EVC FDPS GAR1 HACD4 HERC2 HLA-C HSP90AA1 KYNU LIMS1 MAPK8 MRPL45 MTMR11 NBPF11 NFATC2 NOMO1 NR4A2 NT5C3A PA2G4 PDCD6IP PDE4DIP PRNP SDHA SNX8 TLE1 TLR1 TOB2 ULK2 ZNG1B
